Paper: PMC6263070
Source: Rummagene, which extracts columns of genes from supplementary tables. Genes are given as human symbols even where the study used another organism, and not in the table's order.

Column: 13058_2018_1068_MOESM3_ESM.docx-0-ID
Caption: this analysis, 868 genes were differentially expressed (Additional file 2: Figure S1B, Additional file **3**)  Table S1. ED genes in comparison to entinostat and doxorubicin treatments. (DOCX 41 kb)
Genes (231): ABCC5, ABCE1, ABCG4, ABHD8, ACBD7, ANKRA2, ANTXR2, AP3B2, APLN, AQP3, ARC, ATF3, BAMBI, BCL6, BEX2, BTG2, C2CD4B, CA2, CABYR, CAPN5, CCL2, CCNA1, CCND1, CD14, CDK2AP2, CDK6, CDKN1C, CDR2L, CDS1, CEBPA, CGN, CHCHD7, CITED1, CITED4, CLDN1, CLIC3, CNFN, CORO1A, CPT1C, CRABP2, CRELD2, CRISPLD2, CSRP2, CTPS1, CTSV, CXCL10, CXCL16, CXCR4, CYP1A1, CYP26B1, CYP27B1, DACT3, DCXR, DDIT4L, DEDD2, DEK, DHDH, DISP3, DLX3, DNASE2, DRC10, ECHDC3, ECM1, EGR2, EIF4B, ELOVL3, EPB41L5, EPHA4, EPOR, ERN1, FAM117A, FAM43A, FAM90A1, FAM90A7, FAM90A9, FBXL15, FBXO32, FGFR3, FOXA1, FOXO4, FRAT2, FRG2B, FSTL3, FUCA1, GADD45B, GADD45G, GCH1, GFPT2, GJB2, GLIPR2, GLS, GSTM3, GSTT2, GSTT2B, HAND1, HELZ2, HES4, HES6, HMGCS1, HOXD1, HPCAL4, HSD11B2, HSPA1A, HSPB8, IDH1, IDI1, IFI27, IFI6, IL1A, IL32, INSM2, IRF7, JUP, LRAT, LRRC32, MAFB, MAK16, MED29, MICB, MMP7, MNX1, MSRB1, MX1, MXD3, MYH10, MYLIP, NAT1, NCKAP5L, NDRG1, NEU1, NKX3-1, NKX3-2, NMUR2, NPL, NRGN, NUDT16L1, OASL, ODAD3, OVOL2, PADI4, PAFAH1B1, PATL1, PCK2, PDK4, PDLIM3, PHETA1, PHGDH, PI3, PIM2, PIMREG, PLA2G15, PMEL, PPP1R3C, PRAMEF4, PRAMEF5, PRAMEF9, PSMD7, PTPN11, RAB11FIP1, RAET1G, RAP1GAP, RASD1, RASD2, RASL11B, RBPMS2, RFPL4A, RGS16, RGS2, RGS4, RIMS3, RND1, RNF122, RRAD, RRP15, SBK1, SC5D, SCIN, SDC4, SELENBP1, SEMA3G, SEPHS2, SERPINI1, SGK1, SIRT4, SLC16A10, SLC16A6, SLC25A13, SLC30A3, SLC31A1, SMAD3, SNAPC2, SPANXN1, SPANXN5, SPOP, SPRY2, SRSF4, SSTR2, STC1, STOM, SYT11, TBK1, TENT5A, TENT5C, TGFBR2, TLR5, TM7SF2, TMEM185B, TNFRSF10D, TNFRSF1A, TNFSF9, TOMM20, TPMT, TRIM48, TRIM51, TSC22D3, TSPAN13, TSPAN33, TUBA4A, TUBB2A, URB2, VASH2, VASN, VCX, VCX3B, VWF, ZCCHC12, ZFP90, ZFYVE21, ZNF275, ZNF425, ZSWIM3

Column: 13058_2018_1068_MOESM4_ESM.docx-0-ID
Caption: expressed (Additional file 2: Figure S1B, Additional file 3: Table S1, and Additional file **4**)  Table S2. Genes differentially expressed by ED treatment and validated by qRT-PCR. (DOCX 14 kb)
Genes (41): AQP3, BAMBI, BCL6, BTG2, CCL2, CCNA1, CCND1, CD14, CDK6, CDKN1C, CEBPA, CITED1, CRABP2, CXCL16, CXCR4, CYP26B1, DDIT4L, DLX3, EGR2, FGFR3, FOXA1, FOXO4, GADD45G, GSTM3, HOXD1, HSPB8, IL1A, IL32, LRAT, MMP7, MSRB1, NKX3-1, OVOL2, PADI4, RAET1G, SPANXN1, SPANXN5, TLR5, TNFSF9, TRIM48, TRIM51
